Paper: PMC8291032 (part 1 of 3)
Source: Rummagene, which extracts columns of genes from supplementary tables. Genes are given as human symbols even where the study used another organism, and not in the table's order.

Column: Table_2.xlsx-Sheet1-IFNa_signature
Caption: the main source of variability. Differential expression analysis was performed using the limma package (v3.4**2**)  Click here for additional data file
Genes (121): RIN2, IL1R2, IFI6, CNP, TOR1B, GPR180, SHFL, CD38, EMP1, IFIT5, IFIT1, SLC38A5, LAG3, OASL, MX2, JUP, DTX3L, SP140, CD163, STIMATE, DRAP1, DNAAF1, CCL7, RABGAP1L, SIGLEC1, ISG15, XAF1, NCOA7, NADK, SCIN, HES4, SP110, SLC18B1, ABTB2, IFITM3, NT5C3A, IFIT2, CXCL13, PDGFRL, RNASE2, IFIH1, EIF2AK2, NAGK, CFB, ADGRE1, CLEC4D, SDS, GPR141, SAMD9, HSH2D, FGD2, PI4K2B, SPATS2L, HPSE, ZBP1, TCN2, DDX60L, HERC5, SCARB2, RGL1, CMPK2, IGF2BP3, NEXN, IL1RN, HERC6, OAS2, OAS1, MOV10, LGALS9, LGALS3BP, ERICH3, MX1, TRIM5, LAMP3, STAT2, LY6E, RTCB, STAP1, TREX1, SAMD9L, PARP12, UNC93B1, FFAR2, MNDA, IFI44, OSBPL1A, HELZ2, IFI44L, SPTLC2, PARP9, NUPR1, SRGAP2, HESX1, LILRB1, OAS3, PRR5, PARP10, PPM1K, TDRD7, TLR7, RNF213, CACNA1A, APOBEC3A, MASTL, DHX58, RSAD2, CKB, AXL, DDX60, RTP4, EXT1, IFI27, ZNF684, NUB1, IFI35, RIGI, IFIT3, PNPT1, GMPR, SBK1, EHD4

Column: Table_2.xlsx-Sheet1-IL12_IL18_signature
Caption: the main source of variability. Differential expression analysis was performed using the limma package (v3.4**2**)  Click here for additional data file
Genes (106): STEAP4, C2, ECHDC3, PLAT, BATF2, IFNG, ASCL2, SLC45A4, GBP4, IL2RA, GZMB, CSF2RB, P2RY14, LIMK2, SMCO4, CALHM6, SOCS1, LRRK2, C1QB, LILRB3, HAPLN3, PCYT1A, PLA2G4A, SLAMF7, FZD2, P2RX5, SLC8A1, LMNB1, ASPHD2, APOL2, PTAFR, RAPGEF2, P2RX7, SORT1, FERRY3, ADAM28, SFT2D2, CNTLN, VAMP5, SNX10, CTSL, LPCAT2, IL22, EDN1, CISH, UBD, WARS1, SECTM1, GOLM1, BATF3, DRAM1, CD40, BCAR3, TNS3, KCTD12, HLX, IL15RA, APOL1, IL31RA, RMI2, SCARF1, TNF, TMEM185B, PDCD1LG2, PSTPIP2, CASP7, FES, TSPAN17, SOCS3, PRRG4, GK, INHBA, TLR4, KRT17, APOL3, IRF1, APOL4, GCNT1, KCNJ2, CEBPA, BMAL2, IDH1, ABHD17C, VPS9D1, CD274, USP6NL, GBP5, IRF8, RSPO3, ADAMDEC1, ATP1B1, C11orf24, SLAMF8, KLF4, F3, JAK2, CNDP2, SLC31A2, ITPRIPL2, FAM241A, TNFAIP2, XCL1, CD86, MSRB1, SUCNR1, GCH1

Column: Table_2.xlsx-Sheet1-CD3_CD28_T_cell_activation_signature
Caption: the main source of variability. Differential expression analysis was performed using the limma package (v3.4**2**)  Click here for additional data file
Genes (151): PES1, IL3, TBX21, IL2, PUS7, TMEM88, GBP5, STARD4, GNPDA1, XCL1, BTLA, NT5E, ETV7, SERPINE2, MAP2K3, WARS1, CXCL10, SLC16A1, MRTO4, SLC43A3, UBD, PHLDA1, IL22, RRS1, EGR1, BYSL, CISH, SLC27A2, EZH2, NFIL3, IFNG, ICAM1, CCL8, HK2, SDF2L1, CCDC86, MTHFD2, CXCL9, TNFRSF9, ASNS, TIAM2, IL1B, PDIA5, SDC4, CHSY1, GADD45G, TNFRSF18, SLC1A5, PDSS1, CD82, TFRC, RGS16, CXCL11, PNO1, HAPLN3, IL4, REL, BATF, PTPN6, ZNF593, PAK1IP1, RGS1, ISM1, FRMD4B, GBP1, GFOD1, NINJ1, HIVEP3, IL2RA, NFKBID, PIM3, CCL20, KLF10, IER3, IRF8, STAT1, WDR12, SOCS1, EGR2, CSF2, GFI1, NOP16, NR4A3, LAMP3, EPSTI1, IRF4, IL4I1, ZBED2, TNFSF14, LTA, SPRY1, PKIA, TNFRSF4, METTL1, URB2, GEM, CD40LG, BATF3, F5, FASLG, NOLC1, RPS14, IDO1, GPATCH4, IL21R, RCL1, BZW2, CCL2, IL13, RRP12, VSIR, MATK, MAT2A, CD200, PSAT1, TFB2M, SLA, RPF2, SOX8, GADD45A, BCL2A1, NAMPT, SLC7A5, HMGCS1, IL15RA, DCTPP1, RRP9, NR4A2, LRRC8B, CTPS1, YES1, CD69, DUSP5, MTHFD1L, IL1A, TMEM273, EBNA1BP2, CRTAM, IFRD2, PUM3, RIPK2, PAICS, SRM, CD83, SFXN1, TWNK, NDFIP2, SGK1, TNFSF8, NR4A1, GBP4

Column: Table_2.xlsx-Sheet1-CD40_signature_from_B_cell
Caption: the main source of variability. Differential expression analysis was performed using the limma package (v3.4**2**)  Click here for additional data file
Genes (262): EFHD2, MRPL12, BHLHE40, CTPS1, RIOX2, LTA, DOT1L, PDCD2L, CD86, POLR2H, CTU2, ZNF598, ATAD3A, ITM2C, RRP9, MARCKS, SNAPC4, PLEK, CD40, EHD1, GPATCH4, FEZ1, SLC50A1, STAT5A, ABTB2, PLAGL1, CAMKK2, NAA10, EXOSC5, EIF4EBP1, NPM3, MTHFD1L, PES1, PIGW, C4orf46, CAV1, TWNK, PUS7, CENPS, MDFIC, F3, BMAL2, TRAF1, CFLAR, DIMT1, NDUFAF2, PPIL1, PIK3R5, DSE, IER3, TNFAIP3, SLC1A5, ADCY3, BYSL, TNPO2, METTL1, RCL1, PFKM, QTRT1, RAB9A, MRTO4, EZH2, VOPP1, DCTPP1, CCL17, KDM6B, ZBTB32, MRPL4, TSR1, SLC7A1, CDK6, RGS16, FKBP11, IPO4, CHST7, TNFAIP8, KDM2B, NIPAL4, EXOSC4, ACSL5, RRP12, ALKBH2, SLC35F2, SEH1L, IL1B, ARMC6, PHB1, CYRIA, NINJ1, RPS14, PUM3, RPIA, ZNF593, RFTN1, CCDC28B, ASNS, POLD2, MTMR4, NT5DC2, TTF2, IL15RA, MCCC2, TSPAN33, RNF121, SCAMP3, CYB5R2, LCP1, TLCD1, SNRPD1, CCND2, SNX11, NOP16, CAD, UBALD2, MYC, TNFRSF4, MCOLN2, PSMG1, CLN6, ECE1, BCL2A1, PAICS, TNIP2, FAM241A, FHOD1, AP1S3, ATP6V1C2, ECHDC3, TNFRSF18, COMMD1, XPOT, SFXN2, PPRC1, CD58, DUSP2, UCHL3, MREG, PLGRKT, CCL22, KCNN4, NOLC1, SLC43A3, RRP1, PNPT1, SERPINB9, WDR46, GRHPR, ANKLE2, PDIA5, PEMT, AIMP2, SLC7A6, ICAM1, MAT2A, GADD45A, IL2RA, PPIF, WDR43, MTHFD2, USP12, SFXN4, MCRIP2, GTF3C4, POLR1B, CERS4, WDR12, GRN, DPH2, PBX4, AEN, PPP5C, LRP8, GADD45B, TNF, NFKB2, PNO1, CDK4, UPP1, DENND5A, AKAP1, GNG4, SRM, MGLL, IFRD2, MYBBP1A, SLC9A7, DHX33, IL21R, SEMA7A, TRAF4, EBNA1BP2, FARSB, NFKBID, ACTR1B, NHP2, SPHK1, DENND4A, PSAT1, RRS1, BATF, PAK1IP1, CLIP2, RHOF, TRMT1, IPO5, CENPV, LMNB2, BID, ALG3, HK2, MTFP1, NRG4, DHRS3, PPAT, PIEZO1, CYB5A, NDE1, PYCR1, B4GALT5, NFKBIA, TMEM120A, LPCAT1, CD80, MACF1, GRINA, SLC16A1, PIM1, PPP1R9B, JUNB, MYO1C, NETO2, FAS, DDX10, IL1A, GNG8, CD320, DGAT2, CCDC86, ISOC2, MFSD2A, RUVBL1, RPL34, TMEM88, PFN1, PDSS1, BZW2, TXN, IRF4, PSME3, POLR1E, NLN, FCER2, BCL2L1, RPF2, POLR3H, URB2, BATF3, NIBAN1, DUSP5, SIRPA, IL7R, EBI3

Column: Table_2.xlsx-Sheet1-DN2_B_cell_subset_signature
Caption: the main source of variability. Differential expression analysis was performed using the limma package (v3.4**2**)  Click here for additional data file
Genes (15): TBX21, FCRL5, IRF4, FCRL3, DAPP1, IFNLR1, TBKBP1, ITGAX, IL10RB, CD22, FCGR2B, SOX5, SLAMF7, IL10RA, ZEB2

Column: Table_2.xlsx-Sheet1-FcRL4_B_cell_signature
Caption: the main source of variability. Differential expression analysis was performed using the limma package (v3.4**2**)  Click here for additional data file
Genes (25): HCK, SLAMF1, IL6, PDE4B, TBX21, MPEG1, NFATC2, LYN, HCST, AKNA, NFAT5, FCRL4, THEMIS2, ITGAX, IL27RA, IFNGR1, TNFRSF13B, GSN, MAP3K14, CCR5, VAV1, FGR, ADAM8, SEMA4B, FCRL5

Column: Table_4.xlsx-class4vs1_up-Unnamed_0
Caption: biopsy-negative non-SS (group-I) to look for genes that were differentially expressed. For the PSG, 10**4**  Click here for additional data file
Genes (550): SLAMF7, VWA5B1, CYTH4, CKLF-CMTM1, FYB1, TIMD4, MMP9, CD40LG, ABCB11, GTSF1, SLC12A3, TLR7, CR1, DOK2, IL2RA, CTLA4, LILRB1, DLGAP5, AICDA, PRDM1, CR1L, GBP3, IL6, IRAG2, KNL1, PLA2G7, HOXC4, EOMES, ACOXL, CYSLTR2, FGD2, HTR3A, BIN2, CHRNA6, CD7, MYO1F, SLFN14, CYTIP, HASPIN, PSTPIP1, PLEKHG7, ZBED2, KMO, CD27, HLA-DMA, SEMA7A, IRF4, ENAM, IL18RAP, NTNG2, PARP9, IL10RA, GPA33, GAPT, IL21, CD1B, SLAMF6, RHOH, GFI1, CCDC69, RASGRP1, PDE6G, KCNA3, RBP5, EXOC3L4, HCK, ST8SIA4, CD70, ARHGAP4, TP53TG3C, CHST2, ADAM19, GZMK, TLR9, SPN, UBD, ARHGAP45, PIK3R5, ETV7, ODAPH, TESPA1, BANK1, P2RY8, MMP25, OR4D1, KLHDC7B, PLA2G2D, GPR174, MYBL2, BTLA, HMMR, RAB33A, CD247, DNAH8, FCRL1, LIMD2, SERPINA9, ICAM1, SIRPG, PARP15, FOXP3, CHST11, SPIB, HLA-DPB1, FUT7, ETS1, E2F7, TNFRSF13C, PIK3CG, CD72, CD300E, BRCA2, MAP4K1, OR2D3, B2M, CAMK4, NT5DC4, TTC24, CFAP54, SSTR2, AOAH, ITIH1, CARD11, RHOF, ARHGAP9, GZMH, CLEC4E, CCL2, SPOCK2, ITGAD, CXCL9, TLR8, CKAP2L, SUSD3, PVRIG, ITGAL, CUX2, LCP2, OAS3, LAPTM5, KLRK1, CD48, MKI67, CD52, FCRL4, MILR1, IL32, PRSS1, RCSD1, CARMIL2, HLA-DRA, IRF8, IL12B, CLEC4C, XCL2, PYHIN1, P2RY10, TNR, CRTAM, THEMIS, TAP2, PTPRC, SELL, GZMA, SKA1, PAX5, SCML4, TP53TG3B, SLC2A6, CCR7, MIXL1, EPSTI1, NYAP2, CD8B, CYFIP2, CXCL13, SLA, XAF1, CD74, IL21R, LYL1, LY9, CD2, RSAD2, IGF2BP3, APOBEC3G, GSTA3, TNFSF14, PRKCQ, VPREB3, SIGLEC7, STAT4, NPHS1, ASPM, HLA-B, CXCR5, MX1, SLFN12L, IL12A, ARHGAP15, CD180, FCHO1, TBC1D10C, IRF9, ZBTB32, FCRL6, SASH3, HOXB3, MPEG1, FERMT3, GRAP, HLA-DQB2, CCR1, CD22, CCL22, CENPA, TNFSF8, SLAMF1, CPA5, CXCL11, KLRB1, CEACAM21, IFI6, FASLG, KRT2, CCR8, DTHD1, GDPD4, ADGRG5, DCC, PNOC, NELL2, IL6R, NLRP14, ZBP1, GRAP2, GPSM3, FCRL5, BLK, CIITA, MX2, LEF1, CD3D, RAC2, IL4I1, SCIMP, RELT, COTL1, FCER2, PCED1B, CHIT1, PTPN7, IRF1, PRKCG, NCKAP1L, CXorf65, CXCR4, CCR6, GPR141, LIME1, IL23R, PIK3CD, SEPTIN3, GPR55, SAMD9, NKG7, CDKN2A, CD37, HLA-DQA2, APOBEC3D, CORO1A, ACAP1, ARHGAP25, PTPN22, KCNA2, DOCK2, CD28, BTNL2, GPR171, TNIP3, VNN2, NIPAL4, CLEC17A, UNC13A, SAMD9L, RAB37, PRKCB, CCL13, SHCBP1, ZNF80, APBB1IP, TMEM156, OASL, SH2D1A, HLA-F, HOXA5, GBP1, SEPTIN1, CST7, HLA-A, NEIL3, WNT10B, ADAMDEC1, LINGO3, HLA-DRB5, FAM78A, CCL19, CR2, HLA-DMB, PLXNC1, CNR2, NME8, COL4A4, BUB1, CD79A, WDFY4, CD96, FCRL3, DOCK10, LCK, APOBEC3A, HOXB2, H3C14, DOK3, SH2D2A, HMSD, CD38, CCL20, TLR10, SNX10, LTA, BCL2A1, MCOLN2, NPL, H1-5, HLA-DQA1, SAMD3, LAT2, MS4A1, LAG3, CD86, CIMAP1B, RASSF2, ITGA4, H2AC13, LAMP3, CD4, XCR1, POU2AF1, LGALS2, BCAN, TIGIT, NLRC5, H2AC11, BST2, NABP1, FLT3, NCR3, ITGB7, SHISAL2A, STAP1, CCR5, HLA-DOA, SLAMF8, COL4A3, RFPL4A, HOXA10, P2RX2, APOBEC3H, IFIT3, CD80, IKZF1, ITK, KNG1, MGAT3, TNFRSF13B, PATL2, GNGT2, KCNAB2, DAZL, HCLS1, CD69, BMP6, FCMR, ALPK2, C12orf42, GZMB, SNX20, HOXA4, ACY3, HLA-G, GH1, ADA2, IDO1, AKNA, CD3G, TBX21, POU2F2, PPP1R16B, CD19, LAX1, TRIM69, MC4R, IL12RB1, CD84, OAS2, CD8A, CD274, LIX1, TNFRSF4, LST1, TRAF3IP3, ZAP70, TNFRSF9, CALHM6, PDCD1, CXCR3, LILRB4, JAKMIP1, NCR1, KLHL6, LILRA5, EVI2B, PARP14, EBI3, CD79B, HNF4G, DNAJC5B, IFI44L, SMTNL1, STAT1, CXCL10, ICOS, PTPRO, CPNE5, CCR4, HCST, HLA-DPA1, PTGDS, TAGAP, LCP1, ZC3H12D, CD53, TAP1, SAMSN1, ZNF831, JAK3, APBA2, GPR65, PRF1, H3C12, RIPOR2, ARHGAP30, TREML2, PTCRA, MEI1, CYP24A1, IFI27, LTB, PTPRCAP, BTN3A3, THEMIS2, NIBAN3, CEP55, GMFG, PBX4, TMC8, TFEC, FCRL2, HLA-DOB, STEAP1B, IL7R, DPPA4, BTK, GPR25, GBP4, CD3E, TOX2, BATF, H2BC13, SPIC, MICB, CD244, COL22A1, IL2RB, TNF, CMPK2, CD226, WAS, MYO1G, XCL1, UTS2R, NUGGC, PIF1, ACAN, SP140, NCF1, ITGB2, PARVG, GBP5, CCDC141, FCRLA, CD6, SLA2, CD1E, TRAT1, TNFSF11, TPTE2, KYNU, ITGAX, RASGRP2, TYMP, DPEP1, AIM2, CNTNAP4, PLA1A, GPR132, PLCG2, LIPG, PDCD1LG2, CERKL, ISG15, LILRA4, HLA-DRB1, DOCK8, CSF2RB, UBASH3A, PLEK, KIF21B, SIT1, ADAM8, LRRC18, DUSP2, C5orf58, AURKB, IL10, TCL1A, IKZF3, ICAM4, GZMM, RUFY4, PSMB9, ARRDC5, IFI44, C16orf54, S1PR4, RASAL3, HLA-DQB1, SLCO5A1, P2RX5

Column: Table_4.xlsx-class4vs1_up-Symbol
Caption: biopsy-negative non-SS (group-I) to look for genes that were differentially expressed. For the PSG, 10**4**  Click here for additional data file
Genes (560): TNFRSF9, TCL1A, IFI44L, ZBP1, P2RX5, ENAM, IL10, CNTNAP4, PVRIG, ACAP1, SAMD9, DNAH8, NT5DC4, VWA5B1, GPR141, PLCG2, CYP24A1, LILRA4, SKA1, WNT10B, DAZL, CD8B, LILRA5, ICAM1, JAKMIP1, STAT1, LY9, GTSF1, AKNA, SAMD3, APOBEC3G, PSMB9, CLEC17A, LIPG, CYTH4, NME8, ITGAL, CD72, TOX2, ST8SIA4, ARHGAP15, DOK3, CNR2, CIITA, IL18RAP, LCK, GPA33, JAK3, ETV7, FCMR, CEP55, BTN3A3, GZMM, SIRPG, CD79A, PIF1, TRIM69, SELL, FCRL1, PRSS1, SLC12A3, TNFSF8, RAB37, RELT, CMPK2, NLRP14, CCL5, CD247, FCHO1, PIK3CD, S1PR4, TLR7, PRKCG, KLHDC7B, CD84, TNR, TLR10, APBB1IP, DLGAP5, MX2, CSF2RB, SAMD9L, TNFSF11, APOBEC3A, RUFY4, SLA2, CD37, GZMA, LST1, TNF, ITGB7, GPR171, CPA5, HLA-DPB1, TNIP3, ITGAD, IRF1, AURKB, LIX1, H2BC13, FCRLA, H1-5, NCKAP1L, HMSD, FUT7, BMP6, TBX21, CHRNA6, CD274, CCR7, TAP1, IL2RA, H2AC14, CD7, FOXP3, H2BC14, CLEC4C, GH1, DOCK2, IKZF1, IL21R, PRKCB, KCNA2, SLFN12L, IL12RB1, LEF1, CCR6, CCL2, PLA1A, MPEG1, LILRB4, EOMES, IL7R, NCF1, WDFY4, FASLG, MS4A1, TRAF3IP3, P2RX2, NKG7, BST2, CXCL11, SUSD3, TIGIT, CXCR4, SHISAL2A, NCR1, IL6, SSTR2, ADAMDEC1, ITIH1, BLK, IFI44, CIMAP1B, HLA-B, NCR3, ARHGAP25, MMP9, CD6, NIPAL4, APBA2, CR2, CYFIP2, HCLS1, LAX1, PIK3R5, E2F7, CD180, LCP2, SAMSN1, SLAMF8, CXCR3, PCED1B, SP140, DOCK8, KNL1, XCR1, GPR174, NYAP2, GMFG, MILR1, CYTIP, GRAP, GPR25, SH2D1A, PAX5, SCIMP, DOCK10, SNX10, THEMIS, EXOC3L4, PNOC, SEMA7A, GPR65, TLR8, SMTNL1, PTPN22, NIBAN3, HLA-DQB2, XCL1, ITGB2, CD52, TIMD4, DPPA4, CLEC4E, MX1, SNX20, GBP1, IFIT3, PTGDS, STAP1, CARMIL2, COTL1, IRF9, CCL3L1, HCST, ARHGAP4, CRTAM, PLA2G7, H3C10, AIM2, NTNG2, PTCRA, ADAM19, CCR1, SLA, PIK3CG, PTPRO, CXCL13, GFI1, ITK, BCL2A1, BCAN, SEPTIN3, GPR55, BRCA2, HLA-G, CD3D, PTPRC, ITGA4, MMP25, CD300E, SLAMF1, CUX2, P2RY10, PLXNC1, CCR4, TMC8, CCL4L2, HLA-DMB, COL4A3, OR4D1, CD79B, LIMD2, SERPINA9, PTPRCAP, RAB33A, POU2AF1, CDKN2A, ITGAX, RFPL4A, RIPOR2, PLEKHG7, ASPM, ZAP70, TNFSF14, HLA-DRB1, IRF4, IL12B, CD28, CCDC69, PRKCQ, PRDM1, GZMH, TNFRSF13B, FAM78A, CCR8, GZMB, EBI3, BANK1, LIME1, CD70, IKZF3, GRAP2, CHIT1, DPEP1, GPR132, HOXC4, CCL18, RSAD2, CD53, GPSM3, GAPT, KIF21B, NPHS1, SLAMF6, OAS2, PYHIN1, HLA-DPA1, HLA-DQB1, APOBEC3H, BTNL2, RASGRP2, TRAT1, IFI6, CCL20, XAF1, RASGRP1, LRRC18, IL23R, TESPA1, CHST2, UBD, TREML2, SPIB, HLA-DMA, CTLA4, IRAG2, CD226, PDCD1, ICAM4, STEAP1B, PSTPIP1, SPOCK2, KLHL6, RCSD1, SPIC, PLEK, TPTE2, TFEC, UBASH3A, CXCR5, BUB1, GZMK, SIGLEC7, ZC3H12D, NABP1, DOK2, PLA2G2D, CKLF-CMTM1, GBP3, CR1L, STAT4, CD80, HOXB2, PPP1R16B, WAS, HNF4G, MEF2B, GBP5, LILRB1, HOXA5, EVI2B, IL32, LYL1, H2BC17, ISG15, CD86, LGALS2, H3C14, IRF8, GNGT2, POU2F2, CAMK4, TTC24, TBC1D10C, HLA-DOB, FCRL4, SHCBP1, KNG1, HMMR, IGF2BP3, HASPIN, COL4A4, FCRL5, CD96, LAT2, NLRC5, CEACAM21, CD48, SLCO5A1, KCNA3, MGAT3, ADA2, RAC2, MC4R, ACAN, MICB, VNN2, IL2RB, HLA-A, FYB1, UTS2R, CCR5, CD74, APOBEC3D, SLC2A6, AOAH, CD4, ADAM8, IL6R, FLT3, B2M, PTPN7, RHOF, H2AC13, ABCB11, LAMP3, HLA-DRB5, ZBED2, PARP14, PARVG, H3C3, FERMT3, CD19, CD69, KRT2, XCL2, THEMIS2, HLA-DQA1, NPL, ADGRG5, RASAL3, UNC13A, CALHM6, CD1E, CXCL9, EPSTI1, CCL4, LTB, TMEM156, CKAP2L, DNAJC5B, HCK, MYO1G, TNFRSF13C, MIXL1, FCRL6, TLR9, MCOLN2, TP53TG3C, SCML4, ARHGAP45, ETS1, PDE6G, IFI27, LINGO3, CYSLTR2, KYNU, SEPTIN1, DCC, MAP4K1, H3C12, HOXA10, KCNAB2, MYBL2, DUSP2, PDCD1LG2, RASSF2, HLA-DOA, PATL2, CXCL10, COL22A1, SIT1, CD38, OR2D3, H2AC11, CR1, IDO1, ARHGAP30, SLAMF7, CENPA, CORO1A, GSTA3, HLA-DRA, ACOXL, MKI67, CCL4L1, RHOH, HLA-DQA2, CD3G, H3C2, FCER2, ACY3, NELL2, ZNF80, CD2, BIN2, GBP4, NEIL3, PARP9, DTHD1, MUC3A, PIK3R6, BTLA, CHST11, SLFN14, GDPD4, TP53TG3B, TYMP, FGD2, VPREB3, LTA, PARP15, MEI1, OASL, CD27, ALPK2, OAS3, HOXA4, ARHGAP9, AICDA, SH2D2A, BTK, CARD11, KLRB1, NUGGC, IL4I1, HTR3A, CPNE5, LCP1, TAGAP, LAPTM5, CCDC141, CST7, CD1B, IL12A, P2RY8, ARRDC5, CCL19, ICOS, SASH3, H3C8, CD244, TAP2, PRF1, TNFRSF4, CD22, ZNF831, BATF, IL10RA, LAG3, FCRL3, ZBTB32, CD3E, CCL13, CD8A, IL21, PBX4, CD40LG, CERKL, SPN, HLA-F, KMO, HOXB3, FCRL2, RBP5, CCL22, KLRK1, MYO1F

Column: Table_4.xlsx-class4vs1_down-Unnamed_0
Caption: biopsy-negative non-SS (group-I) to look for genes that were differentially expressed. For the PSG, 10**4**  Click here for additional data file
Genes (38): ZAR1, GPRC6A, USP17L2, RGS7, BARX1, CSN2, KLK1, PLA2G2A, SLC30A2, UGT2B11, FOXD4L5, ASTN1, OLAH, RNASE13, GSTA2, SLC5A5, GCKR, CXCL5, UGT2B28, SLC25A48, TTR, TRPV5, ASCL3, WIF1, RFX6, OR6V1, GFAP, ERVV-1, SPINK6, PVALB, MRGPRX3, BSND, GP2, PF4, BRINP2, LACRT, FGF20, CAMP

Column: Table_4.xlsx-class4vs1_down-Symbol
Caption: biopsy-negative non-SS (group-I) to look for genes that were differentially expressed. For the PSG, 10**4**  Click here for additional data file
Genes (42): ERVV-1, ZNF286A, CAMP, UGT2B11, SPINK6, CSN2, PF4, BSND, USP17L2, ZAR1, GFAP, TTR, LACRT, GCKR, OR6V1, PVALB, BRINP2, UGT2B28, MRGPRX3, ASCL3, TRPV5, CLN3, CXCL5, GOLGA6L10, RGS7, ASAH2B, FGF20, SLC30A2, KLK1, OLAH, GSTA2, RFX6, SLC25A48, ASTN1, SLC5A5, RNASE13, BARX1, GPRC6A, PLA2G2A, GP2, WIF1, FOXD4L5

Column: Table_4.xlsx-class4vs3_up-Unnamed_0
Caption: biopsy-negative non-SS (group-I) to look for genes that were differentially expressed. For the PSG, 10**4**  Click here for additional data file
Genes (378): CD48, C5orf58, DOCK2, NCKAP1L, SLC1A3, GPA33, CD37, IKZF3, PSMB8, CCL21, PTPN22, GRAP2, TMC8, OASL, GZMH, HLA-DMA, SNX20, ARHGAP15, CD180, WARS1, CD68, GPR25, CXorf65, CD3D, ZAP70, PRKCQ, CEACAM21, CD80, C1QB, FYB1, XCL2, IPCEF1, MUC3A, DOCK11, HCLS1, CD2, AIM2, ANKRD44, IL12RB2, HLA-DQA2, POU2F2, PSTPIP1, STK10, SH2D3C, TRAF1, H2AC13, CCL20, ETS1, HOXC4, HAVCR2, HLA-DOB, PCED1B, PREX1, ITGAL, IL7R, SHCBP1, LGALS2, TLR10, IL4I1, FCRL6, IL18RAP, TAP1, TNFRSF13C, CD1E, LTB, BATF, RAC2, SNX10, GBP4, LILRB4, WDFY4, XCR1, DPEP2, IL24, CD79B, CD3E, VAV1, ARHGAP4, FOLR2, CAMK4, KLRB1, RIPOR2, NDC80, NUF2, HLA-DRA, WAS, LCP2, CD96, KYNU, LAX1, EXOC3L4, ST8SIA1, ROBO2, ARHGAP30, CCR5, GMFG, FCMR, COTL1, MYO1G, KCNAB2, ORC6, CD4, ADAMTS18, SLAMF8, FCHO1, IL32, LAPTM5, CD70, ITGAX, PTGDR, CD8A, ACSL5, IGF2BP3, CYTH4, PARVG, KIF21B, HSF5, FGD3, FMNL3, CXCR6, GBP2, HLA-B, LAIR1, LCK, ADAP2, STAT4, HVCN1, GZMB, MCOLN2, CNR2, MYO1F, CLEC2D, TNFRSF1B, APOBR, SELL, TSBP1, ARHGAP25, CR1, TIGIT, SLAMF6, CD84, TXLNB, TNFSF13B, TAS2R41, LILRB2, ZNF831, NLRC5, GNGT2, CTLA4, SCIMP, BANK1, SH2D2A, FGR, SAMD9, KIF4A, SLA, IL7, LIMD2, MARCHF1, MCF2, FGD2, BUB1, GZMM, IRF8, TNFRSF9, ACAP1, C16orf54, BTN3A1, PTPRC, SP140, JAK3, LCP1, H4C11, GPR183, TBC1D10C, TOX, PTPRO, B2M, TMEM156, CD40LG, RASGRP1, SH2D1A, ST18, IL6R, CLEC17A, SAMSN1, DOCK10, GIMAP4, RASAL3, PTPN7, HLA-E, SEPTIN1, ARHGAP11A, CD274, GZMA, SELPLG, NPL, RELT, ITGA4, GPRIN3, RUBCNL, HAPLN3, MMP20, THEMIS, SAMD3, RBP5, LEF1, TF, PRF1, FAM78A, SPIB, VCAM1, PRDM1, CD3G, SLC12A3, CYP4F22, CD72, HMMR, FASLG, CD52, TFEC, JAKMIP1, MKI67, PBX4, PIK3R5, APBB1IP, BCL11B, CYBB, HLA-A, GPR132, CD6, LRRC18, CXCR4, SIRPG, CORO1A, SLA2, PATL2, PLEKHG7, DOK2, ASPM, CYFIP2, TYMP, SPN, SLC24A5, UBE2C, GPR174, H2BC13, GBP5, ARHGAP45, GPR171, NKG7, IL10RA, UBASH3A, BTN3A3, CIITA, HLA-F, FAS, TOX2, SPOCK2, CD8B, CD38, SERPINB9, APOBEC3G, SEZ6, GIMAP7, CD247, TESPA1, RCSD1, RASSF2, IL12RB1, PLAAT4, IL18, P2RY10, TRABD2A, TRAF3IP3, EPSTI1, DTHD1, GOLGA8S, SHISAL2A, LAT, BTNL8, TRAT1, PARP14, CD74, IRF1, IKZF1, NIBAN3, AKNA, GIMAP5, CERKL, PYHIN1, PARP15, SMTNL1, SAMD9L, WNT10B, LTF, EFCAB5, SLFN12L, ADAMTS6, TNFSF8, SCML4, PSMB9, TAP2, GZMK, IL12A, SPIC, HLA-DPB1, HLA-G, IRAG2, PRKCB, CD28, HOXB3, GPSM3, PTPRCAP, P2RY8, CARD11, SIT1, TIPE2, CEP55, NELL2, HCST, SASH3, ITGB2, GPR65, ITK, PDCD1LG2, APOL1, LRRC15, CCR4, FERMT3, CARMIL2, NABP1, CCR7, MS4A1, MAP4K1, ARHGAP9, RASGRP2, GTSF1, EBI3, CD226, ZC3H12D, CXCR3, CD53, APBA2, CD69, APOL3, ERICH4, CHRNA6, SLFN14, CD86, MPEG1, AGAP2, STAT1, LILRB1, LMNB1, CCL19, TBX21, GBP1, C1QC, PIK3CD, MFNG, ADAM19, S1PR4, HLA-DMB, AOAH, CCDC141, SIGLEC10, HLA-DOA, NMNAT2, IL2RB, PLEK, LST1, FYN, ENOX1, RASGRF1, DOCK8, PIPOX, SLC16A6

Column: Table_4.xlsx-class4vs3_up-Symbol
Caption: biopsy-negative non-SS (group-I) to look for genes that were differentially expressed. For the PSG, 10**4**  Click here for additional data file
Genes (380): GBP5, IL6R, SAMSN1, CXCR6, RAC2, CYTH4, ROBO2, ARHGAP45, TYMP, HLA-DOB, TRAT1, PRKCQ, WDFY4, TNFSF13B, MAP4K1, ENOX1, TRAF1, BCL11B, SLC16A6, HLA-F, OASL, NLRC5, RASGRP2, HVCN1, GIMAP7, ST8SIA1, ITGB2, GOLGA8S, NABP1, FYN, RIPOR2, ARHGAP25, RBP5, TNFRSF13C, SH2D2A, FYB1, ITGAL, CNR2, BTNL8, CCL5, SPN, MMP20, CD4, DOCK10, ARHGAP9, VCAM1, CD6, TAS2R41, GTSF1, ADAMTS6, SAMD9, IL7R, FGD3, GPR65, CD37, LCK, SCML4, LRRC18, HOXB3, SLA, IRAG2, SPOCK2, CD53, KLRB1, APOBEC3G, H2AC17, PREX1, LTF, CD180, COTL1, MUC3A, RASGRF1, FAM78A, PLAAT4, CD8B, LEF1, CARMIL2, TIGIT, HAVCR2, LTB, CD3D, TOX, IL18, TAP1, CD70, ZC3H12D, SHCBP1, ANKRD44, CD38, PTPRC, LRRC15, NUF2, SIT1, SLFN14, IL24, LCP1, GPR171, PRF1, B2M, TRAF3IP3, P2RY8, TNFRSF1B, TNFRSF9, APOL3, CD48, LCP2, UBASH3A, HLA-A, P2RY10, WARS1, GMFG, HCLS1, CTLA4, PARVG, CYP4F22, SH2D3C, EBI3, FCRL6, RASAL3, ARHGAP4, IRF8, IL32, S1PR4, CCR7, PSMB8, GRAP2, AIM2, SAMD9L, FCHO1, IKZF3, PTGDR, GPR174, STAT4, MCOLN2, H3C11, KLRC4-KLRK1, PIK3CD, KIF21B, THEMIS, CCR4, LST1, APBA2, ACAP1, PARP15, KCNAB2, IL12RB2, CLEC17A, PTPRO, RASGRP1, HLA-DRA, IGF2BP3, SIRPG, CIITA, WAS, SLFN12L, PDCD1LG2, LGALS2, VAV1, IL10RA, GBP2, GZMH, RUBCNL, TBX21, ITK, FASLG, NIBAN3, LMNB1, CHRNA6, JAKMIP1, GZMM, GPA33, BUB1, CD8A, TFEC, CEP55, FOLR2, CD40LG, FERMT3, DTHD1, CD79B, IL2RB, LILRB4, CXCR4, GPR132, UBE2C, CD52, DOCK8, NCKAP1L, CD28, GNGT2, SNX20, ST18, SASH3, HLA-DMB, PBX4, SLC1A3, ADAM19, CD3G, PRKCB, SLC12A3, TBC1D10C, CCL19, BATF, EPSTI1, GZMA, NDC80, HMMR, PYHIN1, FCMR, HSF5, APBB1IP, CD84, CYFIP2, HLA-DOA, ARHGAP11A, H2AC13, FGD2, SAMD3, GZMK, TMEM156, CD3E, DOK2, SHISAL2A, PRDM1, SLC24A5, CLEC2D, MKI67, MPEG1, GIMAP5, ARHGAP15, MYO1F, ADAP2, TRABD2A, SELL, FMNL3, MS4A1, CCDC141, IL7, TAP2, MARCHF1, SELPLG, LILRB2, GBP4, AOAH, AGAP2, CD2, HLA-E, AKNA, PIPOX, HOXC4, MYO1G, HLA-B, RCSD1, LILRB1, TXLNB, XCL2, CD247, BTN3A1, SIGLEC10, CD80, WNT10B, ASPM, ORC6, LAX1, BANK1, PLEKHG7, CD74, POU2F2, PATL2, HLA-DPB1, HCST, H4C11, H3C8, ITGA4, IL18RAP, STAT1, HLA-DQA2, HLA-G, CR1, CD226, GPR183, ITGAX, SPIB, PTPN22, CD72, FGR, SPIC, GPR25, TOX2, PIK3R5, LAT, CCL21, BTN3A3, TF, C1QC, IL12A, TESPA1, RELT, FAS, MFNG, DPEP2, H2BC13, GPRIN3, GBP1, HAPLN3, APOL1, CORO1A, PCED1B, CCL20, PTPN7, NKG7, PARP14, KIF4A, NPL, SLAMF6, TLR10, PSMB9, C1QB, PSTPIP1, HLA-DMA, IL4I1, CD1E, ARHGAP30, SNX10, CARD11, CD86, ETS1, XCR1, IL12RB1, APOBR, RASSF2, PLEK, EXOC3L4, ZAP70, EFCAB5, SLA2, SERPINB9, LIMD2, CD96, SP140, H3C10, CEACAM21, SMTNL1, ACSL5, GIMAP4, ZNF831, SLAMF8, ADAMTS18, GZMB, NMNAT2, IKZF1, TNFSF8, IRF1, IPCEF1, CD69, PTPRCAP, CD274, LAPTM5, NELL2, H2AC14, SEZ6, SEPTIN1, CERKL, CD68, SH2D1A, GPSM3, STK10, DOCK11, TIPE2, KYNU, LAIR1, CAMK4, CCR5, JAK3, DOCK2, CXCR3, TMC8, MCF2, CYBB, SCIMP

Column: Table_4.xlsx-class4vs3_down-Unnamed_0
Caption: biopsy-negative non-SS (group-I) to look for genes that were differentially expressed. For the PSG, 10**4**  Click here for additional data file
Genes (28): ONECUT2, GPR15, CFHR2, C1QTNF9B, SV2C, C2orf72, SCGB2A1, HP, BMPR1B, KLK1, GCKR, CYP1B1, AMTN, SLC30A2, SLC5A5, KCNK2, BPIFB6, LINGO4, UNC80, BPIFA1, TMEM178A, CHRNA9, CYP1A1, MTUS2, MLXIPL, MUCL1, CRLF1, UPP2

Column: Table_4.xlsx-class4vs3_down-Symbol
Caption: biopsy-negative non-SS (group-I) to look for genes that were differentially expressed. For the PSG, 10**4**  Click here for additional data file
Genes (29): ADRA2B, BMPR1B, C1QTNF9B, CHRNA9, UPP2, KCNK2, BPIFA1, AMTN, SV2C, HP, CRLF1, KLK1, BPIFB6, GPR15, SLC30A2, TMEM178A, MTUS2, SCGB2A1, CYP1A1, CFHR2, MLXIPL, SLC5A5, GCKR, MUCL1, MSMB, CYP1B1, ONECUT2, UNC80, LINGO4
